Paper: PMC3382994
Source: Rummagene, which extracts columns of genes from supplementary tables. Genes are given as human symbols even where the study used another organism, and not in the table's order.

Column: JBB2012-536761.nxml--Cytokine
Caption: CD8+ and CD4+ Th1 T cells has been recognized as a dominant tumor-inhibitory force (**Table 1**)  Potential pro- and antitumorigenic roles of cytokinesIL-1 (α and β)IL-2IL-3IL-4IL-5IL-6IL-7IL-8IL-9IL-10IL-11IL-12IL-13IL-14IL-15IL-16IL-17IL-18TNF-αIFN-γTGF-βOPNCCL2CCL21CCL16CXCL12
Genes (18): IL2 IL7 IL18 CXCL12 CCL16 IL17A IL5 IL13 IL15 CCL21 IL4 IL11 IL9 IL6 IL3 SPP1 CCL2 IL10
